Source: Rummagene, which extracts columns of genes from supplementary tables. Genes are given as human symbols even where the study used another organism, and not in the table's order.

Genes (5): TAGLN, ICAM1, VCAM1, MMP1, MMP9
Column: 12929_2024_1040_MOESM7_ESM.pdf-1-ACTA2

Paper: PMC11092182
